Source: Rummagene, which extracts columns of genes from supplementary tables. Genes are given as human symbols even where the study used another organism, and not in the table's order.

Genes (33): PGAM1, ATG3, ATP6V1A, PIR, ACAT1, ATP6V1E1, AARS1, HADHA, ABCE1, HSPA1A, GABARAP, DCXR, SQSTM1, SCD, TM9SF2, MAP2K2, TXN2, GFPT1, EFEMP1, MTHFD1L, ATP1B3, ALDH3A2, ELP1, PPA1, ACO1, SLC38A2, RRBP1, B2M, HADHB, GOLM1, EPHA2, HSD17B12, DTYMK
Column: 12964_2023_1275_MOESM4_ESM.xlsx-RTSA_Data-Fig_3C_label
Caption: For prodigiosin-treated (**1**)  Additional file 4. Supplementary Table S1

Genes (40): PPT1, GOLM1, NAMPT, LDLR, CTSA, JUN, TM9SF2, GOLIM4, PRPSAP1, FTH1, SDC4, PPIC, PICALM, HEXB, CD55, EFEMP1, SLC38A2, ECEL1, CTSZ, SQSTM1, LIFR, TFB2M, CTSC, EPHA2, GABARAP, APOB, SDF4, ZBED1, FOSL2, GAA, FBLN1, CTSD, SDHAF2, B2M, SLC16A6, PSAP, NUCB1, GNS, JUNB, IDH1
Column: 12964_2023_1275_MOESM4_ESM.xlsx-RTSA_Data-Fig_3C_label_1
Caption: For prodigiosin-treated (**1**)  Additional file 4. Supplementary Table S1

Genes (92): PRPSAP1, PGAM1, IDI1, PPT1, ECE1, PICALM, GYG1, ATP5F1C, EFEMP1, HLA-C, DCXR, ALDH3A2, CTSC, ATG3, APOB, NSUN2, ACAT1, LIFR, FTO, B2M, GFPT1, SRSF7, ATP5MG, TFB2M, LYN, ELP1, HEXB, GORASP2, SDHAF2, PIR, GAA, HSD17B12, ECEL1, HPDL, PPIC, AARS1, SDC4, SLC38A2, UCK2, JUN, XPNPEP1, TXN2, GOLIM4, HADHA, IL6ST, GOLM1, TM9SF2, ATP1B3, FKBP14, SRP72, ABCE1, NAMPT, IGF2R, RRBP1, FTH1, GNS, LDLR, RAB6A, EPHA2, SLC16A6, HADHB, FOSL2, SLC20A1, SDF4, ATP6V1E1, DTYMK, GABARAP, CTSD, CTSZ, PSAP, CD55, HSPA1A, ADI1, NUCB1, HLA-A, ICAM1, MTHFD1L, ATP6V1A, CBR1, SQSTM1, TXNRD1, CTSA, SCD, IDH1, JUNB, ZBED1, ACO1, RPL8, MGST3, PPA1, MAP2K2, FBLN1
Column: 12964_2023_1275_MOESM4_ESM.xlsx-RTSA_Data-Unnamed_188
Caption: For prodigiosin-treated (**1**)  Additional file 4. Supplementary Table S1

Paper: PMC10552397
